Paper: PMC6139298
Source: Rummagene, which extracts columns of genes from supplementary tables. Genes are given as human symbols even where the study used another organism, and not in the table's order.

Column: main.nxml--CpG
Caption: In EPIC-Italy, we identified only 1 differentially methylated CpG site in relation to PM2.5 (**Table 4**)  CpG sites whose methylation is significantly associated with exposure to PM10, PM2.5, and PM2.5abs for EPIC-Italy and EPIC-NL at Bonferroni significance level (p < 1.1e − 7)EPIC-NL–SMG6PES1C9orf11C2orf70ZMIZ2MTA1
Genes (6): MTA1 CIMIP2C ZMIZ2 PES1 EQTN SMG6
